Paper: PMC12269644
Gene lists read by software from the paper's tables and supplementary files (Rummagene). Names were converted to human gene symbols, whatever the organism studied; row order is not kept.

Column: NIHMS2092291-supplement-Supplementary_Tables_1.xlsx-3_meQTL_gene_info-Symbol
Genes (2409): AADAT, AASS, ABCA5, ABCF1, ABHD12B, ABHD2, ABHD3, ABHD5, ABHD6, ABI1, ABRACL, ABTB1, ACAD9, ACADS, ACAP3, ACBD7, ACLY, ACOT11, ACSL1, ACSL3, ACSL6, ACTL6A, ACTR3, ACVR1, ACVR1B, ACVR2A, ADAM15, ADAM23, ADAM33, ADAM9, ADAMTS17, ADAMTS18, ADAMTSL3, ADAMTSL4, ADARB1, ADAT1, ADCK1, ADCK2, ADCY4, ADCY8, ADCY9, ADCYAP1, ADD2, ADD3, ADGRB1, ADHFE1, ADIPOR1, ADK, ADM, ADPGK, ADRA1A, ADRA1D, ADRB1, AEBP2, AFAP1, AFAP1L2, AFF1, AGAP1, AGAP3, AGGF1, AGO4, AGPAT5, AGTPBP1, AHCY, AHCYL1, AHCYL2, AHI1, AJM1, AJUBA, AK2, AK5, AK7, AKAP10, AKAP11, AKAP7, AKIRIN2, AKNAD1, AKT2, AKTIP, ALDH18A1, ALDH1A2, ALDH1B1, ALDH3B1, ALG12, ALG5, ALG6, ALKBH4, ALKBH5, ALKBH6, ALOX12B, ALOX5, AMER2, AMMECR1L, AMN1, AMOTL2, ANAPC1, ANAPC13, ANAPC4, ANGPTL6, ANKMY1, ANKMY2, ANKRD10, ANKRD13D, ANKRD16, ANKRD28, ANKRD33, ANKRD34A, ANKRD39, ANKRD54, ANKRD6, ANKRD60, ANKRD65, ANKRD9, ANO6, ANO8, ANP32A, ANTKMT, ANTXR1, AOPEP, AP1G1, AP1S1, AP2B1, AP2M1, APBA1, APEH, APH1A, APH1B, APLF, APMAP, APP, APPBP2, AQP11, AQP4, AQP5, ARF1, ARFGEF2, ARHGAP17, ARHGAP23, ARHGAP29, ARHGAP31, ARHGAP5, ARHGDIA, ARHGEF12, ARHGEF19, ARHGEF39, ARID2, ARID3C, ARK2C, ARL16, ARL5B, ARMC10, ARMC5, ARSB, ART5, ARVCF, ASAP1, ASB8, ASCL1, ASCL5, ASF1A, ASIC2, ASPH, ASPM, ASPSCR1, ASXL3, ATAD1, ATF3, ATF7IP2, ATG16L2, ATG2B, ATG5, ATG9A, ATMIN, ATOH7, ATOSB, ATP13A2, ATP1B3, ATP2A2, ATP2B4, ATP5F1D, ATP5F1E, ATP5PO, ATP6V1C2, ATP7B, ATR, AUP1, AVP, AZIN1, B3GLCT, B3GNT5, B4GALNT1, B4GALNT2, B4GALT1, B4GALT4, B4GALT7, BAALC, BAG5, BAG6, BAHD1, BARX2, BATF3, BAZ1A, BAZ2A, BBLN, BCAP29, BCAR1, BCKDK, BCL10, BCL11A, BCL2, BCL3, BCLAF1, BDH1, BDNF, BEND4, BEND6, BET1L, BHLHE22, BICD1, BIN3, BLOC1S6, BLTP3A, BLVRB, BMP2K, BMPER, BMPR1B, BMS1, BNC1, BOC, BOD1L1, BOK, BORCS6, BPHL, BRAP, BRAT1, BRMS1, BRWD1, BTBD3, BTBD7, BTBD8, C11orf97, C14orf132, C19orf67, C1GALT1, C1QBP, C1QL1, C1orf53, C2CD4B, C2orf72, C9orf43, CA7, CAAP1, CAB39, CACHD1, CACNA1C, CACNA1D, CACNA2D3, CACNB2, CACUL1, CADM3, CADPS2, CALU, CAMK2G, CAMKK2, CAMLG, CAPN1, CAPN2, CAPN5, CAPN9, CAPRIN1, CARMIL3, CASC3, CASP3, CASP8AP2, CASR, CAST, CATSPERE, CAVIN1, CBLN4, CBX8, CC2D1A, CCBE1, CCDC107, CCDC110, CCDC117, CCDC142, CCDC149, CCDC177, CCDC186, CCDC30, CCDC38, CCDC63, CCDC85A, CCDC92, CCIN, CCNC, CCNJ, CCNY, CCSAP, CCT5, CCT7, CD151, CD276, CD2AP, CD46, CD81, CDAN1, CDC20, CDC42EP1, CDC42SE1, CDC42SE2, CDCA2, CDCA7L, CDCP1, CDH2, CDH22, CDH8, CDK13, CDK17, CDK18, CDK2AP2, CDK5R2, CDK7, CDKN1A, CDKN1B, CDKN1C, CDNF, CDPF1, CDS2, CDV3, CDYL, CEBPB, CELSR2, CENATAC, CENPN, CENPP, CENPT, CENPU, CEP135, CEP55, CEP83, CEP85L, CERT1, CFAP144, CFAP157, CFAP184, CFAP20DC, CFAP52, CFAP61, CFAP97, CGREF1, CHCHD10, CHCHD6, CHCHD7, CHD1, CHD1L, CHD4, CHIC2, CHN2, CHODL, CHPT1, CHRM4, CHRNB4, CHST11, CHST14, CHST2, CHST8, CHSY1, CIAO1, CIC, CILK1, CIMIP2C, CIMIP5, CISD2, CLASP2, CLBA1, CLDN10, CLEC11A, CLEC14A, CLEC20A, CLEC3B, CLGN, CLIP1, CLIP3, CLOCK, CLPTM1L, CLPX, CLSTN2, CMPK2, CMTM3, CMTM8, CMYA5, CNIH1, CNIH2, CNN2, CNNM1, CNNM2, CNOT2, CNOT6L, CNPPD1, CNTFR, CNTN3, CNTNAP2, COA4, COBL, COG2, COG3, COL11A1, COL4A1, COL6A5, COMMD3, COMMD5, COMMD6, COMT, COPG2, COPS7B, COQ5, CORO1A, CORO1C, CORO2B, COX5A, COX6A2, COX7A1, COX8A, COXFA4L3, CPEB2, CPLX4, CPNE5, CPSF7, CPXM2, CRB3, CREB5, CREBRF, CREBZF, CREM, CRIP1, CRIP2, CRISPLD2, CRK, CRLF1, CRMP1, CRTC1, CRYBA2, CRYL1, CSAD, CSE1L, CSNK1D, CSPG5, CSRNP1, CTDSP2, CTDSPL2, CTNNA1, CTNNB1, CTPS1, CTSA, CTSC, CTSD, CTTNBP2, CUEDC1, CUL4A, CUX2, CWC22, CXCL1, CXCL12, CXCL16, CXCR4, CYB561, CYB561D2, CYB5R1, CYP26A1, CYP26C1, CYP2R1, CYP8B1, CYSTM1, CZIB, DACT3, DALRD3, DARS1, DAXX, DAZAP1, DAZAP2, DBF4, DBX2, DCAF5, DCBLD1, DCUN1D3, DDC, DDT, DDX31, DDX41, DDX50, DDX54, DDX55, DDX59, DDX60, DECR1, DEDD2, DEFA1B, DEK, DELE1, DENND10, DENND2C, DENND5A, DENND5B, DENR, DEPP1, DERA, DGCR6L, DGKH, DGKI, DGKQ, DGKZ, DHRS1, DHRS3, DHRS4, DHRS7B, DHX29, DHX9, DICER1, DIDO1, DIMT1, DIXDC1, DLEU7, DLG1, DLGAP1, DLST, DLX2, DLX4, DMGDH, DMPK, DMRTA2, DMTN, DNAAF11, DNAH10, DNAH9, DNAI4, DNAJA1, DNAJA3, DNAJB1, DNAJC1, DNAJC21, DNAJC25, DNAJC3, DNAJC6, DNAL4, DNER, DNM1, DNM3, DNMT3B, DOCK10, DOCK3, DOCK4, DOCK6, DPYD, DPYSL2, DRC4, DRC9, DSP, DTD2, DTNB, DTWD2, DTX3L, DTYMK, DUOXA2, DUSP28, DUSP4, DYDC1, DYNC1LI2, DYNLL2, DYNLRB2, DYRK3, E2F6, E2F8, EAF2, EBF2, ECHDC3, EDARADD, EDEM2, EDIL3, EDRF1, EEA1, EEF1A1, EEF1AKMT1, EEF1G, EEIG2, EFCAB11, EFHD2, EFL1, EFNA5, EFNB2, EFR3B, EGR4, EHBP1L1, EHD3, EI24, EID2, EID2B, EIF1B, EIF2A, EIF2AK4, EIF3K, EIF4A1, EIF4A2, EIF4E, EIF4E3, EIF4EBP3, EIF4G2, EIF5, EIF5A2, ELAVL4, ELF1, ELFN1, ELK4, ELL2, ELMOD1, ELMOD2, ELOVL4, ELOVL6, ELOVL7, EMB, EMC8, EMILIN1, EMILIN2, EMILIN3, EML5, EMX1, ENPP1, ENTPD7, ENTREP3, EOMES, EP300, EPB41L1, EPB41L4B, EPB42, EPG5, EPHX1, EPOR, EPS8, ERC2, ERCC6, ERCC6L2, ERI2, ERLIN1, ERN1, ERN2, ERRFI1, ERVFRD-1, ESAM, ESYT2, ETHE1, ETV6, ETV7, EVI5, EVL, EWSR1, EXO1, EXO5, EXOC5, EXOC8, EXOSC2, EXOSC5, EZH1, EZH2, FADD, FADS3, FAM110D, FAM120A, FAM120AOS, FAM120B, FAM162A, FAM163A, FAM168A, FAM168B, FAM169A, FAM171A1, FAM177A1, FAM181B, FAM193A, FAM193B, FAM219B, FAM228A, FAM234B, FAM3C, FAM53B, FAM91A1, FANCI, FAR1, FAR2, FARP1, FARSA, FARSB, FASTK, FAT4, FBRS, FBXL16, FBXL5, FBXL6, FBXO11, FBXO32, FBXO45, FBXW8, FCGR1A, FCHO2, FCHSD2, FDX1, FEM1C, FERMT1, FERMT2, FES, FEV, FEZF2, FGF1, FGF14, FGF5, FGF8, FGFR1OP2, FGGY, FHDC1, FHOD1, FICD, FIG4, FKBP4, FLT1, FMNL1, FMNL2, FNIP2, FOCAD, FOSL2, FOXA1, FOXA2, FOXC1, FOXC2, FOXE3, FOXG1, FOXJ3, FOXP1, FRAS1, FREM2, FRG1, FRMD3, FRMD6, FRZB, FSIP1, FST, FSTL4, FTCDNL1, FURIN, FXYD5, FYCO1, FYTTD1, FZD10, FZD2, FZD3, FZD4, FZD6, FZD8, G2E3, GAB2, GABARAPL1, GABARAPL2, GABBR2, GABPB1, GABRA2, GAD1, GAD2, GADD45B, GAL3ST1, GAL3ST3, GALNT1, GALNT13, GALNT17, GALNT7, GALNTL6, GALR1, GAMT, GAPDH, GAPVD1, GAREM1, GARIN4, GAS1, GAS2, GATAD2A, GBX1, GCA, GCC1, GCGR, GCLM, GCM2, GCNT4, GCSAML, GDAP1, GDAP1L1, GDAP2, GEMIN4, GFRA2, GGACT, GGH, GGPS1, GINM1, GINS1, GIPC2, GIT1, GJC1, GJD2, GLI3, GLOD4, GLRB, GLRX5, GLS, GLT1D1, GLTP, GNAI1, GNB2, GNG3, GNG7, GOLGA4, GOLGA5, GOLM1, GOSR2, GP1BB, GP5, GPATCH3, GPBAR1, GPC5, GPCPD1, GPHN, GPR107, GPR139, GPR142, GPR150, GPR158, GPR160, GPR176, GPR180, GPR3, GPR63, GPR84, GPR88, GPS2, GPSM2, GPX1, GPX3, GRB10, GRB14, GRIK2, GRK2, GRK6, GRWD1, GSAP, GSC, GSC2, GSK3A, GSS, GTF2A1, GTF2E2, GTF2H1, GTF2H3, GTPBP1, GUCY1A1, GUCY1A2, GUF1, H1-10, H2AX, H2AZ2, H2BC11, HACE1, HAPLN1, HAPLN3, HAS3, HAUS8, HCRTR1, HDAC11, HDGF, HDHD2, HEATR3, HEATR6, HEBP2, HECTD2, HECTD3, HECTD4, HECW1, HEMK1, HENMT1, HES3, HEXB, HEXIM1, HEY1, HEY2, HHAT, HHEX, HINFP, HIP1, HIPK2, HLCS, HLX, HMGA2, HMGB2, HMGCL, HMGXB3, HNRNPA3, HNRNPAB, HNRNPDL, HNRNPLL, HNRNPU, HNRNPUL1, HOMER1, HOOK1, HOXA13, HOXA2, HOXA4, HOXA9, HOXB4, HOXB5, HOXC12, HOXD13, HOXD9, HP, HPCAL4, HPDL, HROB, HS3ST2, HSD11B1L, HSD17B4, HSD17B7, HSD17B8, HSDL2, HSP90AA1, HTR1B, HTR7, HTRA1, HTRA4, HTT, HYCC1, HYDIN, IARS1, IARS2, ICA1, ICA1L, ICAM5, ID1, ID4, IDH2, IER5, IER5L, IFFO1, IFIT5, IFNAR1, IFNLR1, IFRD1, IFT22, IFT25, IFT88, IGF2R, IGFBP1, IGFBP3, IGFBP4, IGFBPL1, IGSF9B, IKZF1, IL10RA, IL13, IL17D, IL18R1, IL20RA, ILDR1, IMMT, IMPACT, INHBB, INKA2, INSIG1, INSYN1, INTS8, IPMK, IPO11, IPO13, IPO7, IPPK, IQGAP2, IQUB, IRF1, IRF2, IRF2BP2, IRF3, IRX3, IRX6, ISCA1, ISL2, ISOC1, ITCH, ITGA4, ITGA9, ITGB1, ITM2B, IVNS1ABP, JAK1, JAK2, JAKMIP1, JARID2, JAZF1, JCAD, JMJD6, JMY, JPH4, KARS1, KAT14, KATNA1, KATNAL1, KAZALD1, KCNA5, KCNAB2, KCNB1, KCNC2, KCNC4, KCND3, KCNE3, KCNH1, KCNH3, KCNH5, KCNJ2, KCNJ6, KCNK10, KCNK17, KCNK4, KCNMA1, KCNN2, KCNQ5, KCP, KCTD11, KCTD14, KCTD18, KCTD2, KCTD21, KCTD7, KDM3A, KDM3B, KDR, KDSR, KEAP1, KGD4, KHDC1L, KIAA0232, KIAA1549L, KIAA2013, KIDINS220, KIF11, KIF13B, KIF1B, KIF21B, KIF5B, KIF7, KIRREL3, KISS1R, KITLG, KLF14, KLF15, KLHDC9, KLHL11, KLHL41, KLHL42, KLHL8, KLK1, KLK4, KLLN, KMT2D, KNL1, KPNA2, KPNA4, KPNA5, KRABD2, KREMEN1, KRT5, KRT7, KRT77, L1TD1, L3HYPDH, L3MBTL3, L3MBTL4, LACC1, LACTB2, LAMA3, LAMC1, LAMC2, LARGE2, LATS2, LBR, LBX1, LCMT2, LCORL, LDB1, LDLRAD3, LDLRAP1, LENG8, LEP, LEPROT, LEPROTL1, LGALS3, LGR5, LHPP, LHX1, LHX4, LHX6, LHX9, LILRB5, LIMCH1, LIMD2, LIMK1, LIN54, LIN9, LIPA, LMX1B, LNPEP, LONRF2, LPIN2, LPL, LPP, LRFN4, LRP11, LRP2, LRPPRC, LRRC26, LRRC3B, LRRC4, LRRC58, LRRC8B, LRRC8D, LRRK2, LRRTM1, LSM4, LSM6, LTB4R2, LTBP1, LTN1, LURAP1, LYAR, LYPLA2, LYRM2, LYRM7, LZTS2, MACIR, MACROH2A1, MAD2L2, MADCAM1, MAF, MAFB, MAFG, MAGI3, MAML3, MAN1A1, MAN1A2, MANEAL, MANF, MANSC1, MAP1B, MAP1LC3B, MAP2K4, MAP2K5, MAP3K12, MAP3K14, MAP3K20, MAP3K21, MAP3K3, MAP4K5, MAP6D1, MAPK11, MAPKAPK3, MARCHF7, MARCHF9, MARCKS, MARK2, MARK3, MARVELD2, MAST4, MATCAP1, MB21D2, MBD2, MBOAT1, MBOAT2, MCCC2, MCM3AP, MCM7, MCMBP, MCTP2, MCUB, MDH2, MDM2, ME3, MECR, MED13L, MEF2A, MEF2C, MEGF11, MEGF8, MEGF9, MEIS2, METAP1D, METRN, METTL13, METTL23, METTL25, METTL5, METTL9, MEX3C, MGA, MGAT4B, MGAT4D, MGAT5, MGST3, MIA3, MICU2, MICU3, MIDN, MIEN1, MIER3, MIMS1, MINDY2, MINDY4, MLEC, MLLT10, MLLT6, MLNR, MLPH, MLST8, MMP24, MMP9, MMUT, MOAP1, MORC3, MORN4, MOSMO, MPHOSPH6, MPHOSPH8, MPP3, MPST, MRFAP1L1, MROH1, MRPL14, MRPL33, MRPL34, MRPL38, MRPL44, MRPL57, MRPS16, MRPS17, MRPS21, MRPS25, MRPS26, MRPS31, MRPS6, MRTFA, MSANTD2, MSANTD3-TMEFF1, MSANTD4, MSL1, MSMP, MST1R, MSX1, MSX2, MT1G, MTARC2, MTFMT, MTFR1, MTHFD2L, MTMR10, MTMR3, MTPN, MTR, MTX2, MVB12B, MYB, MYBL2, MYCL, MYL11, MYL12B, MYNN, MYO1B, MYO1D, MYO1E, MYO5A, MYOG, MYOZ3, MZT2B, N4BP3, NAA25, NAA35, NAA40, NAA60, NAAA, NAB1, NAB2, NABP1, NADK2, NAMPT, NANOS1, NANOS3, NANP, NAPA, NAPEPLD, NAV2, NBN, NCAM1, NCAN, NCAPG2, NCKAP1, NCOR1, NDFIP2, NDOR1, NDRG4, NDUFA6, NDUFA8, NDUFV1, NDUFV3, NECAB3, NECTIN4, NEDD1, NENF, NEO1, NES, NET1, NETO2, NEUROG1, NEUROG2, NFE2L1, NFIL3, NFILZ, NFKB1, NFS1, NFU1, NFXL1, NFYA, NGB, NHEJ1, NHERF1, NHLRC1, NHP2, NHSL1, NID2, NIM1K, NIN, NIPAL2, NIPSNAP2, NKIRAS1, NKTR, NKX1-1, NKX2-5, NLRC5, NLRP6, NMB, NMD3, NME6, NMUR1, NMUR2, NOCT, NOL3, NOL7, NOP56, NOVA1, NOXO1, NPAS3, NPFFR1, NPHP1, NPHS2, NPPB, NPR1, NPR3, NPTN, NPY, NR1I2, NR2F1, NR3C1, NR3C2, NR4A2, NR5A2, NR6A1, NRM, NRP1, NRSN1, NSD2, NSD3, NSMCE1, NT5C, NT5C2, NTMT1, NTN3, NTN4, NTPCR, NTRK1, NUCB2, NUCKS1, NUCLEOLIN, NUDC, NUDT17, NUDT5, NUDT6, NUDT8, NUF2, NUP133, NUP210, NUP58, NUTM1, NXPH1, NXPH2, NXPH4, NYAP1, NYNRIN, OAS3, OGFRL1, OIP5, OLA1, ONECUT2, OPLAH, OPRK1, OR1M1, OR7D4, ORC6, OSBP, OSBP2, OSBPL10, OSMR, OSR1, OSR2, OTOP1, OTP, OVOL2, OXCT1, P2RX2, P3H3, P4HA1, PACS1, PAFAH2, PAG1, PAK2, PAM, PAN2, PANX1, PAPSS1, PAPSS2, PAQR3, PAQR8, PARP1, PARP15, PASK, PAX7, PAX9, PAXBP1, PBK, PBX3, PCBP3, PCBP4, PCDH10, PCDH8, PCDHB8, PCDHGB5, PCGF2, PCGF6, PCID2, PCIF1, PCNX1, PCSK5, PDCD2, PDF, PDGFB, PDGFC, PDGFD, PDHA2, PDIA3, PDIA4, PDLIM3, PDXDC1, PDZD8, PDZK1IP1, PDZRN3, PELI2, PEMT, PENK, PER2, PER3, PERP, PEX2, PEX3, PEX7, PF4V1, PFN4, PGAM1, PGAP2, PGLS, PGM2, PGM3, PGM5, PGP, PGR, PHACTR2, PHACTR3, PHB2, PHC2, PHF10, PHF11, PHF24, PHGDH, PHIP, PHLPP2, PHOX2A, PHOX2B, PHPT1, PHYHIPL, PIANP, PIAS1, PIAS2, PID1, PIEZO2, PIGN, PIGT, PIGX, PIP4K2B, PIP4P1, PIP5K1B, PITHD1, PITPNM1, PITPNM2, PKD1, PKD2, PKDCC, PKN2, PLA2G4E, PLA2G7, PLAAT3, PLCG1, PLCG2, PLCL1, PLD5, PLD6, PLEK, PLEKHA1, PLEKHA3, PLEKHH1, PLEKHH2, PLIN5, PLK2, PLPP1, PLPP5, PLPPR1, PLPPR2, PLXDC1, PLXDC2, PLXNB1, PMPCB, PNLIPRP2, PNMT, PNP, PNPLA5, POC1B, PODXL2, POFUT4, POGZ, POLG, POLR1B, POLR1D, POLR1G, POLR1H, POLR3B, POMP, POMT2, PON2, POPDC1, POU2F1, POU2F2, POU3F1, POU3F2, POU4F1, PPA1, PPAN, PPAT, PPFIBP2, PPIC, PPM1E, PPM1G, PPM1J, PPM1K, PPM1L, PPM1M, PPP1CA, PPP1R12A, PPP1R15A, PPP1R15B, PPP1R35, PPP1R7, PPP1R9B, PPP2R3A, PPP2R5E, PPP4R3B, PPP4R4, PPP5C, PPP6C, PPRC1, PRAC1, PRDM1, PRDM2, PRDM6, PRDX6, PREX2, PRKAR1A, PRKCD, PRKCG, PRKD3, PRKG1, PRKRA, PROK2, PROKR1, PROKR2, PROM1, PRP4K, PRR15, PRR5L, PRRT2, PRSS23, PRSS56, PSCA, PSIP1, PSMA6, PSMD11, PSMD2, PSME4, PSMG2, PSMG3, PSTK, PSTPIP2, PTBP3, PTDSS1, PTER, PTGFRN, PTGR2, PTGR3, PTK2B, PTK7, PTP4A1, PTP4A2, PTPMT1, PTPN18, PTPN2, PTPN21, PTPN3, PTPN5, PTPRCAP, PTPRK, PTPRN, PTPRT, PTPRZ1, PUF60, PXMP2, PYDC1, QDPR, QRICH1, RAB10, RAB11FIP2, RAB14, RAB1A, RAB1B, RAB20, RAB23, RAB24, RAB26, RAB2A, RAB32, RAB33B, RAB42, RAB4A, RABEP1, RABEPK, RABL6, RACK1, RAD21, RAD23B, RAE1, RAI14, RALY, RAMP1, RAP1B, RAP1GAP2, RAPH1, RARA, RARRES2, RARS1, RASGRF2, RASL10A, RASL10B, RASSF1, RASSF10, RASSF6, RASSF8, RAVER2, RB1, RBBP8, RBFA, RBM14, RBM15, RBM15B, RBM20, RBM33, RBM42, RBMXL2, RBP1, RBP4, RC3H1, RCAN2, RCAN3, RCL1, RDH10, REEP3, RELA, RELB, RESF1, REST, RETREG1, REV1, RFC4, RFNG, RFTN1, RFX1, RFX6, RFXANK, RGS17, RGS20, RGS22, RGS8, RHBDL3, RHEB, RHOBTB1, RHOBTB3, RHOQ, RHPN2, RIC1, RIC8B, RIGI, RIIAD1, RIMKLA, RIMKLB, RIOX2, RIPK2, RITA1, RMC1, RMDN1, RMND5B, RNASE11, RNASET2, RNF10, RNF138, RNF14, RNF144A, RNF146, RNF152, RNF167, RNF182, RNF19A, RNF213, RNF217, RNF220, RNF34, RNGTT, RNLS, ROBO3, ROCK1, ROPN1B, ROR2, RPAP3, RPL19, RPL22L1, RPL26, RPL27, RPL32, RPL37A, RPL8, RPP14, RPRM, RPS23, RRAS2, RRN3, RRS1, RSPO1, RTBDN, RTKN2, RTL6, RUBCN, RUNDC3B, RUNX1T1, RUSF1, RWDD2A, RWDD2B, SAFB2, SALL4, SAMD10, SAMD14, SAP30L, SAXO5, SAXO6, SCAMP1, SCAND1, SCAPER, SCARB2, SCCPDH, SCLY, SCRIB, SCT, SCYL3, SDC2, SDCBP, SDE2, SDF4, SDK1, SEC14L1, SEC14L5, SEC24A, SEC24B, SEC24C, SEC31B, SECISBP2L, SEMA3C, SEMA4B, SEMA4C, SEMA5A, SEMA6C, SEPTIN10, SEPTIN3, SEPTIN5, SERINC5, SERPINB6, SERPINH1, SERTAD1, SERTAD4, SETD6, SETD9, SETMAR, SETX, SF3A3, SFI1, SFR1, SFT2D2, SFXN1, SGMS2, SGPL1, SGSM3, SH3BP5, SH3D19, SH3RF1, SHANK1, SHARPIN, SHB, SHC3, SHD, SHF, SHISA9, SHOC2, SHOX2, SIAH2, SIGLEC15, SIMC1, SIRAL1, SIX1, SIX4, SKIDA1, SLAIN1, SLAIN2, SLC12A4, SLC12A9, SLC13A3, SLC15A4, SLC16A10, SLC16A5, SLC16A9, SLC18A2, SLC18A3, SLC19A2, SLC1A1, SLC1A4, SLC1A5, SLC20A2, SLC22A15, SLC24A2, SLC24A3, SLC25A12, SLC25A25, SLC25A26, SLC25A28, SLC25A37, SLC25A4, SLC25A51, SLC27A1, SLC27A4, SLC2A3, SLC30A10, SLC30A2, SLC31A2, SLC32A1, SLC33A2, SLC35A3, SLC35B2, SLC35B3, SLC35D2, SLC35G2, SLC38A2, SLC39A11, SLC41A2, SLC43A3, SLC44A1, SLC44A5, SLC46A1, SLC46A2, SLC46A3, SLC47A1, SLC4A8, SLC66A2, SLC6A11, SLC71A2, SLC9A1, SLC9B2, SLCO5A1, SLFN5, SLU7, SLURP2, SMAD1, SMAD2, SMAD4, SMAD5, SMAGP, SMARCE1, SMC3, SMC6, SMCO4, SMG1, SMG7, SMIM17, SMIM19, SMIM32, SMO, SMPD4, SMYD5, SNAP91, SNRNP27, SNTB1, SNTG2, SNX19, SNX21, SNX33, SNX6, SNX7, SOAT1, SOBP, SOCS2, SOCS3, SOCS5, SOCS6, SOD2, SOD3, SORL1, SORT1, SOS2, SOWAHA, SPACA6, SPAG6, SPAG7, SPATA3, SPATA6, SPATS2, SPCS3, SPECC1L, SPEGNB, SPIDR, SPIN1, SPINT1, SPNS1, SPOCK1, SPON2, SPRED1, SPRED3, SPRYD3, SPSB2, SPSB3, SPTAN1, SPTBN2, SPTLC2, SQOR, SRBD1, SRCIN1, SRI, SRP68, SRPK1, SRRM4, SRSF5, SRSF9, SSBP2, SSBP4, SSC4D, SSTR4, SSUH2, ST6GALNAC4, ST6GALNAC5, STAG1, STAM2, STARD10, STARD5, STARD9, STAT1, STK10, STK17A, STK25, STK32C, STK35, STK38L, STMN1, STRADA, STRIP1, STT3A, STUB1, STUM, STX10, STX17, STX18, STX8, SUMO1, SURF1, SUSD6, SUV39H2, SV2B, SVEP1, SYK, SYMPK, SYN2, SYNCRIP, SYNDIG1L, SYNE3, SYNJ2, SYPL1, SYPL2, SYT9, TAF11, TAFA3, TANC2, TAPT1, TARBP1, TARDBP, TAS2R14, TASOR2, TBC1D1, TBC1D4, TBC1D9, TBX3, TCAF1, TCEA2, TCF12, TCF15, TCF7L1, TCHH, TCHP, TCL1A, TCTN2, TDRD10, TDRD5, TDRD7, TENT4B, TENT5A, TET2, TET3, TEX10, TFAP2E, TFPI2, TGFA, TGFBR3, THADA, THAP11, THAP12, THAP5, THAP7, THAP9, THBD, THEM6, THEMIS2, THOC1, THOC3, THOC7, THSD7B, THUMPD1, THUMPD2, TICAM2, TINF2, TIPARP, TJP1, TLCD5, TLE4, TLK1, TLNRD1, TLR2, TM6SF1, TM9SF3, TMC2, TMCC1, TMCC2, TMCO1, TMED1, TMEM106A, TMEM106B, TMEM117, TMEM123, TMEM130, TMEM132E, TMEM145, TMEM14A, TMEM158, TMEM163, TMEM165, TMEM168, TMEM170B, TMEM171, TMEM175, TMEM178B, TMEM179, TMEM192, TMEM200C, TMEM214, TMEM215, TMEM233, TMEM243, TMEM25, TMEM263, TMEM268, TMEM270, TMEM275, TMEM35B, TMEM38A, TMEM39A, TMEM41B, TMEM44, TMEM50B, TMEM53, TMEM63B, TMEM65, TMEM74B, TMEM80, TMEM86A, TMEM87A, TMEM97, TMEM98, TMOD1, TMT1A, TMTC2, TMX3, TNFAIP1, TNFAIP3, TNFRSF10B, TNFRSF21, TNFRSF25, TNKS, TNNT2, TNS1, TNXB, TOB2, TOM1L2, TOMM20, TOMM20L, TOP3A, TP53BP2, TP53I13, TPBGL, TPI1, TPR, TPSD1, TPT1, TRAF3, TRAF7, TRAM1, TRAM1L1, TRAM2, TRAPPC11, TRAPPC4, TRAPPC6B, TRIB1, TRIB3, TRIL, TRIM17, TRIM27, TRIM37, TRIM4, TRIM44, TRIM58, TRIM63, TRIM65, TRIM72, TRIO, TRMO, TRMT10B, TRMT61B, TRMT9B, TRPC1, TSC22D1, TSEN34, TSG101, TSLIG3B, TSN, TSPAN1, TSPAN2, TSPAN5, TTBK1, TTC17, TTC34, TTC39A, TTC39C, TTC8, TTC9B, TTC9C, TTF2, TULP3, TWF2, TXNDC16, TXNDC9, TYMS, UAP1L1, UBE2D1, UBE2E1, UBE2E3, UBE2J1, UBE2L5, UBE2Q2, UBE2T, UBE2W, UBE3A, UBE3D, UBFD1, UBP1, UBQLN1, UCN, UCP1, UFD1, UGGT2, UGP2, ULK3, UMAD1, UNC5D, UPF3A, UPP1, UQCC2, UQCRC1, URB1, URB2, USP12, USP13, USP24, USP25, USP28, USP33, USP38, USP40, USP45, USP7, UST, UTP18, UTS2B, UVRAG, UXS1, VAMP1, VAMP5, VANGL1, VAPA, VARS1, VASP, VAX1, VAX2, VCL, VEGFA, VOPP1, VPS37A, VPS54, VPS9D1, VRK2, VSIG10, VSIG2, VSNL1, VSTM2A, VSTM4, VWA5B2, VWCE, WAPL, WASF3, WASHC1, WASL, WDFY1, WDFY2, WDR17, WDR43, WDR46, WDR53, WDR62, WDR70, WDSUB1, WEE1, WHRN, WIF1, WNT1, WNT2B, WNT3A, WTAP, WWP2, XKR4, XPNPEP1, XPO7, XYLB, YAF2, YAP1, YBX3, YEATS2, YES1, YIF1B, YPEL4, YTHDF1, YWHAB, YY1, ZBED4, ZBED8L, ZBTB11, ZBTB14, ZBTB25, ZBTB39, ZBTB40, ZBTB42, ZBTB45, ZBTB49, ZBTB7B, ZC3H12A, ZCCHC2, ZCCHC3, ZCCHC7, ZCWPW1, ZDHHC17, ZFAND5, ZFAND6, ZFHX2, ZFP28, ZFP36L2, ZFP37, ZFP90, ZFPM1, ZFYVE16, ZFYVE27, ZGPAT, ZIC1, ZIC2, ZIC4, ZKSCAN3, ZMYND10, ZNF134, ZNF135, ZNF18, ZNF2, ZNF202, ZNF227, ZNF26, ZNF318, ZNF32, ZNF337, ZNF34, ZNF341, ZNF346, ZNF362, ZNF394, ZNF426, ZNF428, ZNF436, ZNF445, ZNF451, ZNF485, ZNF502, ZNF503, ZNF507, ZNF512B, ZNF514, ZNF536, ZNF549, ZNF559, ZNF569, ZNF583, ZNF592, ZNF593, ZNF596, ZNF598, ZNF599, ZNF618, ZNF623, ZNF644, ZNF692, ZNF703, ZNF706, ZNF735, ZNF74, ZNF746, ZNF772, ZNF782, ZNF790, ZNF804A, ZNF808, ZNF827, ZNF839, ZNF84, ZNF846, ZNF891, ZNHIT3, ZNRD2, ZRANB1, ZRANB3, ZSCAN18, ZUP1, ZYX, ZZEF1, ZZZ3

Column: NIHMS2092291-supplement-Supplementary_Tables_1.xlsx-4_meQTL_TF_enrich_5_sequence-Motif
Genes (17): ELF1, ELF4, ELK1, ELK4, ERG, ETS1, ETV1, ETV2, ETV4, FLI1, GABPA, HINFP, SMAD3, SPDEF, TGIF1, TGIF2, ZIC3

Column: NIHMS2092291-supplement-Supplementary_Tables_2.xlsx-3_meQTL-eQTL_gene_info-Symbol
Genes (100): ACP5, ACTG1, B4GALT5, CAPG, CD300A, CD81, CD9, CDC42, CDC42SE1, CHID1, CHMP7, CLEC4G, CNPY3, CRIP1, CTSD, CTTN, CYBA, CYC1, DCAF15, DECR2, DGAT2, DIDO1, DTX3L, EDF1, EIF2B5, FAM111A, FAM78A, FAU, FCGR2A, FRMD8, GRN, HDAC3, HMGB2, HNRNPM, HSBP1, IFI16, IGSF6, KLF1, LAPTM4A, LCN2, LGALS3BP, LILRA3, LILRA5, LPCAT2, MMP9, MPST, MYD88, NAGA, NDUFB7, NLRP12, NLRP3, NRGN, OGDH, PABPC1L, PAF1, PLCB2, POLD4, POLRMT, PPIA, PPM1F, PSMB9, PVRIG, RNASE6, RPL19, RPS21, SAXO5, SCIMP, SEC16A, SEMA4A, SF3A1, SGSH, SLC39A7, SLC66A2, SLX9, SMIM1, SNRPD2, SNX1, SPN, SPSB3, STAC3, STMN3, STX3, STX4, TAPBP, TCF3, TGOLN2, TMEM140, TMEM50A, TP73, TPCN2, TPT1, TRAPPC2L, UQCRH, VMO1, VPS28, WASHC1, ZGPAT, ZNF384, ZNF703, ZYX

Column: NIHMS2092291-supplement-Supplementary_Tables_2.xlsx-8_Spearmans_Correlations-Gene_Name
Genes (12): CYBA, FCGR2B, FRMD8, LGALS3BP, LILRA3, LILRA5, OGDH, PVRIG, STMN3, STX3, TPT1, ZNF703
